Paper: PMC10748092
Gene lists read by software from the paper's tables and supplementary files (Rummagene). Names were converted to human gene symbols, whatever the organism studied; row order is not kept.

Column: pharmaceutics-15-02763.nxml--Targets_of_CR-CSCs
Caption: modification pathway [158]. They may play an important role in targeting CR-CSCs in future (**Table 3**)  Agents targeting CR-CSCsFBXL5Checkpoint kinase 1RAB5/7——histone deacetylaseBRAFSP1USP47ZFP36
Genes (5): BRAF, FBXL5, SP1, USP47, ZFP36
